Paper: PMC9270470
Gene lists read by software from the paper's tables and supplementary files (Rummagene). Names were converted to human gene symbols, whatever the organism studied; row order is not kept.

Column: 41598_2022_Article_15201.nxml--State
Caption: alignment that we could locate through an extensive search using citations in previous papers [e.g.**1**]  Collection of literature data and data presented in the current study sorted by latitudeFLTXGASCOKNCKY
Genes (5): FLT3LG, CASP4, BSG, KY, ERMAP
